Paper: PMC10133508
Source: Rummagene, which extracts columns of genes from supplementary tables. Genes are given as human symbols even where the study used another organism, and not in the table's order.

Column: fnmol-16-971565.nxml--Gene
Caption: C zeta (PRKCZ), and mannosidase alpha class 1B member 1 (Man1b1) (Figure 6 and **Table 1**)  The five genes, which have been validated by Alzheimer’s mice model, show high ability to discriminate patients with AD and healthy controlsEPS8ZMIZ1TELO2PRKCZMAN1B1
Genes (5): EPS8, MAN1B1, PRKCZ, TELO2, ZMIZ1
